Source: Rummagene, which extracts columns of genes from supplementary tables. Genes are given as human symbols even where the study used another organism, and not in the table's order.

Genes (13): ADCY1, CABP2, ELMOD3, GPSM2, GRXCR2, KARS1, MARVELD2, P2RX2, PTPRQ, SYNE4, TMEM132E, TNC, TSPEAR
Column: v1.xml-Table_1-Hearing_loss_group

Genes (20): ADCY1, BDP1, CABP2, COL4A6, ELMOD3, EPS8, GRXCR2, KARS1, MYH14, OSBPL2, OTOGL, P2RX2, RIPOR2, SMPX, SYNE4, TBC1D24, TMEM132E, TNC, TPRN, TSPEAR
Column: v1.xml-Table_1-Locus

Paper: PMC5503681
